Paper: PMC11982354 (part 2 of 5)
Source: Rummagene, which extracts columns of genes from supplementary tables. Genes are given as human symbols even where the study used another organism, and not in the table's order.

Column: 41418_2024_1430_MOESM2_ESM.xlsx-Supplementary_S4-Unnamed_4
Genes (1692): A2M, A4GNT, AADAC, AADACL2, AADACL3, AADACL4, AASS, ABCA1, ABCA10, ABCA5, ABCA6, ABCA8, ABCA9, ABCB1, ABCB11, ABCB5, ABCC6, ABCC9, ABCD2, ABCG2, ABCG8, ABHD6, ABI3BP, ABLIM1, ABLIM3, ABRA, ABTB3, ACAA2, ACACB, ACADL, ACADS, ACE2, ACKR5, ACO1, ACSL1, ACSL4, ACSM1, ACSM2A, ACSM3, ACSM5, ACSS2, ACSS3, ACTA2, ACTC1, ACTG2, ACVR1C, ACVRL1, ADAD2, ADAM33, ADAMTS1, ADAMTS18, ADAMTS3, ADAMTS5, ADAMTS8, ADAMTS9, ADAMTSL4, ADCY4, ADCY5, ADCYAP1R1, ADD3, ADH1A, ADH1B, ADH1C, ADH4, ADH6, ADHFE1, ADIPOQ, ADM, ADRA1A, ADRA2A, ADRA2B, ADRB1, ADRB2, ADRB3, AFAP1L1, AFP, AGPAT2, AHNAK, AHSP, AIFM2, AK5, AKAP12, AKAP19, AKAP6, AKR1C1, AKR1C2, AKR1C3, AKR1D1, ALAS2, ALDH1A1, ALDH1A2, ALDH1A3, ALDH1L1, ALDH2, ALDH3A1, ALDOC, ALK, ALPK3, ALPL, ALX4, AMOTL1, AMOTL2, AMPD1, AMY2B, ANGPT1, ANGPT4, ANGPTL1, ANGPTL2, ANGPTL4, ANGPTL5, ANGPTL7, ANK2, ANKDD1A, ANKK1, ANKRD29, ANKRD33B, ANKRD35, ANKRD53, ANO3, ANO6, ANTXR2, ANTXRL, ANXA1, ANXA3, AOC2, AOC3, AOX1, APBA1, APBB1IP, APCDD1, APCDD1L, APOB, APOD, APOL5, APOLD1, AQP1, AQP4, ARAP3, ARC, ARHGAP10, ARHGAP20, ARHGAP24, ARHGAP26, ARHGAP6, ARHGEF15, ARHGEF4, ARHGEF6, ARID5A, ARID5B, ARL4A, ARMS2, ARRDC3, ARRDC4, ART4, ART5, ASB11, ASB4, ASB5, ASPA, ASPNAT, ASTN1, ASXL3, ATF3, ATOH8, ATP13A4, ATP13A5, ATP1A2, ATP1B2, ATP2B4, ATP8B4, AVP, AVPI1, AVPR1A, AVPR2, B3GALT1, B3GAT1, B4GALT6, BACH2, BANK1, BBOX1, BCL6, BEND2, BHLHE41, BHMT2, BIN1, BMP2, BMP3, BMP5, BMP6, BMPER, BMX, BNC1, BOC, BOK, BST1, BTN1A1, BTNL2, BTNL3, BTNL9, C10orf71, C10orf90, C11orf87, C11orf91, C14orf180, C16orf78, C16orf82, C19orf12, C1QTNF1, C1QTNF7, C1QTNF9, C1orf115, C1orf185, C22orf23, C2CD2, C2CD4B, C3, C4BPA, C6, C6orf58, C7, C8orf34, CA3, CA4, CAB39L, CABP1, CACHD1, CACNA1G, CACNA2D1, CADM2, CADM3, CALB2, CALCOCO1, CALCR, CALCRL, CAMK1, CAPN11, CAPN3, CAPZA3, CARD6, CASP12, CASQ2, CAT, CAV1, CAV2, CAV3, CBLN1, CBLN4, CBX7, CCBE1, CCDC136, CCDC141, CCDC144A, CCDC152, CCDC158, CCDC3, CCDC38, CCDC39, CCDC50, CCDC69, CCDC8, CCDC80, CCDC82, CCDC85A, CCL13, CCL14, CCL16, CCL2, CCL21, CCL23, CCL24, CCL28, CD164L2, CD200, CD209, CD248, CD300LG, CD302, CD34, CD36, CD93, CD99L2, CDC14B, CDC14C, CDH12, CDH13, CDH20, CDH22, CDH23, CDH5, CDH8, CDKL2, CDKN1C, CDKN2C, CDNF, CDO1, CEACAM20, CEACAM8, CEBPA, CEP68, CER1, CES1, CETP, CFD, CFH, CFHR1, CFI, CFL2, CGB7, CH25H, CHCT1, CHL1, CHRDL1, CHRNA2, CHST3, CHST7, CHST9, CIDEA, CIDEC, CIMAP1C, CIMIP2B, CITED1, CLC, CLCA1, CLCA4, CLCN1, CLCN4, CLCNKB, CLDN10, CLDN11, CLDN19, CLDN5, CLDN8, CLDND2, CLEC10A, CLEC14A, CLEC1A, CLEC3B, CLEC4M, CLIC2, CLIC5, CLIP4, CLVS1, CLXN, CMA1, CMTM5, CNGA1, CNKSR2, CNN1, CNR1, CNRIP1, CNTFR, CNTN6, CNTNAP3, COBLL1, COL14A1, COL17A1, COL25A1, COL4A3, COL4A6, COL6A6, CORO2B, COX7A1, CPA1, CPA2, CPAMD8, CPEB1, CPM, CPNE8, CPS1, CPXM2, CR1, CRB2, CREB5, CRHBP, CRHR2, CRIM1, CRIPTO, CRTAC1, CRTAP, CRY2, CRYAB, CRYBG3, CSF3, CSN1S1, CSRNP1, CSRNP3, CSRP1, CTNNA3, CTNNAL1, CTSG, CTTNBP2, CTXN3, CUBN, CX3CL1, CX3CR1, CXCL12, CXCL2, CXCL3, CXCR2, CYBRD1, CYGB, CYP11A1, CYP1A1, CYP1A2, CYP26B1, CYP2U1, CYP39A1, CYP3A4, CYP46A1, CYP7A1, CYTL1, CYYR1, DAAM2, DAB2IP, DACT2, DBX2, DCDC2, DCN, DCT, DCUN1D3, DDR2, DEFB124, DEFB132, DENND2A, DENND2C, DES, DGAT2, DGKB, DGKI, DHRS3, DHRS7C, DHRS9, DIAPH2, DIXDC1, DKK3, DKK4, DLC1, DLG2, DLGAP2, DLK2, DMD, DMGDH, DMRT2, DMRT3, DNAAF9, DNAH6, DNAH9, DNAJB4, DNASE1L3, DOC2B, DOCK11, DPP4, DPP6, DPRX, DPT, DPY19L2, DPYD, DPYS, DPYSL2, DRD2, DSC1, DSEL, DSG4, DST, DTX1, DUSP1, DUSP6, DUXA, EBF1, EBF2, EBF3, ECHDC1, ECHDC3, ECSCR, EDA, EDA2R, EDAR, EDN1, EDN3, EDNRB, EEPD1, EFEMP1, EFNB3, EGF, EGFL6, EGFLAM, EGFR, EGR1, EGR2, EGR3, EHBP1, EHD2, EHHADH, EIF3L, EIF4E3, EIF4EBP2, ELANE, ELF5, ELMOD3, ELOVL3, EMCN, EMILIN2, EMILIN3, EML5, EMP1, EMX2, ENAM, ENPP2, ENPP6, ENTREP1, EPAS1, EPB41L2, EPB41L4B, EPB42, EPCIP, EPDR1, EPHA2, EPHB1, EPM2A, EPS8, ERG, ESAM, ESR2, ESYT1, ETS2, ETV1, ETV3L, ETV5, EVC2, EYS, EZH1, F10, F13A1, F3, F8, FABP4, FABP9, FADS3, FAM107A, FAM124A, FAM124B, FAM13A, FAM13C, FAM149A, FAM162B, FAM170B, FAM180B, FAM181A, FAM184A, FAM3D, FAM43A, FAM89A, FAT2, FAT4, FBLN1, FBLN2, FBLN5, FBXO32, FBXO40, FCER1A, FCER2, FCN2, FERMT2, FEZ1, FEZF2, FFAR3, FGD4, FGD5, FGF1, FGF16, FGF17, FGF2, FGF7, FGF8, FGFBP1, FGFBP2, FGL2, FHL1, FHL5, FHOD3, FIGLA, FIGN, FILIP1, FLI1, FLNC, FLRT2, FLT4, FMNL2, FMO2, FMOD, FNDC4, FOLR2, FOS, FOSB, FOXI2, FOXN3, FOXO1, FOXO4, FOXP2, FREM1, FRMD1, FRMD3, FRMPD1, FRMPD2, FRMPD4, FSCN3, FSTL1, FXYD1, FXYD2, FZD4, FZD5, FZD7, G0S2, G6PC1, GAB4, GABARAPL1, GABRA2, GABRA4, GABRE, GABRG1, GAL3ST1, GALNT8, GALR1, GAS1, GAS2, GAS2L2, GAS7, GBE1, GCNT4, GCOM1, GDA, GDF10, GDPD5, GEM, GFAP, GFOD1, GFRA2, GFRAL, GGTA1, GHR, GIMAP1, GIMAP5, GIMAP6, GIMAP7, GIMAP8, GIPC2, GKN1, GLB1L3, GLDN, GLP2R, GLRA3, GLT1D1, GLYAT, GLYCTK, GNAI1, GNAL, GNG11, GNG2, GNG7, GOLGA8A, GOLGA8F, GPBAR1, GPC3, GPD1, GPIHBP1, GPLD1, GPM6B, GPR142, GPR149, GPR15, GPR17, GPR34, GPR50, GPR75, GPRASP1, GPRASP2, GPRC5B, GPX3, GREM2, GRIA4, GRIK1, GRIN2B, GRIP2, GRK5, GRXCR2, GSN, GSPT2, GSTM2, GSTM5, GULP1, GYG2, GYPC, GYPE, GYS2, HAAO, HABP4, HADH, HAP1, HAS1, HAS3, HBA1, HBA2, HBB, HBEGF, HBM, HCN1, HCRTR1, HEPACAM, HFM1, HHATL, HHIP, HIF3A, HLF, HMGCS2, HORMAD2, HOXA10, HOXA2, HOXA3, HOXA4, HOXA5, HOXA6, HOXA7, HOXA9, HOXD4, HPD, HPSE2, HRC, HRNR, HS3ST4, HSD11B1, HSD17B11, HSD17B13, HSDL2, HSPA12A, HSPA12B, HSPB2, HSPB6, HSPB7, HTR2A, HTR3C, HTR4, HYAL1, HYCC1, ICAM2, ID1, ID4, IFFO2, IFNA8, IGF1, IGFBP1, IGFBP6, IGFN1, IGSF10, IL11RA, IL13, IL17B, IL17D, IL17RD, IL1RAPL2, IL33, IL34, IL6, INMT, INPP1, IQSEC3, IRAK3, IRS2, IRX1, IRX6, ISLR2, ISM1, ITGA1, ITGA7, ITGA9, ITGB1BP1, ITIH2, ITIH5, ITLN1, ITM2A, ITPRIPL1, ITSN1, JAM2, JAM3, JPH2, JPH4, JUN, KALRN, KANK1, KANK2, KANK3, KAT2B, KCNA1, KCNA2, KCNA4, KCNA5, KCNA6, KCNAB1, KCNB1, KCNC4, KCNE1, KCNH5, KCNH8, KCNIP1, KCNIP2, KCNJ16, KCNJ2, KCNJ8, KCNMB1, KCNMB2, KCNS1, KCNT2, KCTD12, KCTD14, KCTD16, KCTD4, KCTD8, KDR, KIAA0408, KIAA1614, KIF17, KIF25, KIF26A, KIT, KL, KLB, KLF10, KLF11, KLF14, KLF15, KLF2, KLF4, KLF6, KLF8, KLF9, KLHDC1, KLHL10, KLHL13, KLHL21, KLHL29, KLHL3, KLHL30, KLHL31, KLHL33, KLHL4, KLK2, KLK3, KLRF1, KRT14, KRT15, KRT17, KRT25, KRT5, KRT74, KRTAP1-1, KRTAP13-4, KY, LAMA1, LAMA2, LAMA3, LAMA4, LAMB3, LAMC1, LAMC2, LAMC3, LARP6, LCA5, LCE3A, LCN10, LCN15, LCN6, LDB2, LDB3, LDHD, LDLRAD2, LEP, LEPR, LGALS12, LGI4, LGR4, LGR6, LHCGR, LHFPL7, LHX6, LIFR, LILRB5, LIMCH1, LIMS2, LIPE, LIPJ, LIX1L, LMO2, LMO3, LMOD1, LMX1A, LONRF3, LOXHD1, LOXL4, LPA, LPAR6, LPCAT2, LPIN1, LPL, LRCH2, LRFN5, LRIG3, LRP1, LRP4, LRRC2, LRRC34, LRRC3B, LRRC70, LRRC8C, LRRN3, LRRN4CL, LRRTM2, LRRTM4, LTBP4, LUZP2, LVRN, LYLDT1, LYVE1, MAB21L1, MAF, MAFF, MAGEE2, MAMDC2, MAML2, MAOA, MAP1B, MAP1LC3C, MAP2K6, MAP3K8, MAP7D3, MAPK10, MARCO, MARK1, MAS1, MAS1L, MASP1, MASP2, MATN2, MBNL2, MCAM, MCTP1, MDFIC, ME1, MECOM, MEF2C, MEIS2, MEOX1, MEOX2, MEST, MET, MFAP4, MFAP5, MFNG, MGAT3, MGAT4C, MGLL, MGST1, MID1, MITF, MLXIPL, MMD, MME, MMP19, MMP27, MMP28, MMRN1, MMRN2, MOCS1, MOGAT1, MPDZ, MPL, MPO, MPPED2, MPZ, MRAP, MRAP2, MRAS, MRC1, MRGPRF, MRGPRX2, MRGPRX3, MRGPRX4, MS4A4A, MS4A6E, MSRA, MSRB3, MSTN, MSX1, MT1M, MT1X, MTMR10, MUC15, MUC7, MXRA7, MYCBP2, MYCT1, MYEOV, MYH1, MYH11, MYH2, MYH3, MYL2, MYL3, MYL7, MYL9, MYLK, MYO16, MYO1H, MYO7B, MYOC, MYOCD, MYOM2, MYOM3, MYOZ2, MYRIP, N4BP2L1, NAALAD2, NAALADL1, NACAD, NAP1L2, NAV2, NCALD, NCAM1, NCOA7, NDN, NDRG2, NECAB1, NEDD9, NEGR1, NEXN, NFAT5, NFIB, NGFR, NIPSNAP3B, NKAIN2, NKAPL, NLGN1, NLGN4X, NLRP1, NLRP13, NMB, NMNAT2, NMT2, NMUR1, NNAT, NODAL, NOS1, NOTCH4, NOVA2, NPAS3, NPAS4, NPM2, NPR1, NPR2, NPR3, NPY2R, NR3C1, NR3C2, NR4A1, NR4A3, NR5A2, NRG1, NRG2, NRIP2, NRN1, NRP1, NRXN1, NT5E, NTF4, NTRK2, NTRK3, NUDT7, NXNL1, OGN, OLFML1, OLFML2A, OPN4, OR10A3, OR10A6, OR1E1, OR2A1, OR2A12, OR2B11, OR2F1, OR2L13, OR2L2, OR2L3, OR2T4, OR2T6, OR51E1, OR5K2, OR5P2, OR5P3, OR6B1, OR7C1, OSR1, OSTN, OTC, OVCH1, OVCH2, OXGR1, OXTR, P2RX6, P2RY12, P2RY14, PACRG, PAK3, PALM, PALMD, PAMR1, PAPOLB, PAPPA2, PAQR9, PARD3B, PARM1, PARVA, PAX3, PC, PCCA, PCDH18, PCDH9, PCDHB15, PCDHB4, PCDHGA2, PCK1, PCOLCE2, PCSK5, PCYOX1, PDE11A, PDE1A, PDE1B, PDE1C, PDE2A, PDE3B, PDE7B, PDE8B, PDGFA, PDGFD, PDGFRA, PDGFRL, PDK4, PDLIM3, PDLIM4, PDP2, PDZD2, PDZRN3, PEAR1, PECAM1, PECR, PELI2, PEMT, PENK, PER1, PER2, PF4, PF4V1, PFKFB1, PFKFB3, PGA3, PGA5, PGM1, PGM5, PHKG1, PHLDB1, PHLDB2, PHYHIP, PHYHIPL, PI16, PID1, PIGR, PIK3C2G, PIK3R1, PIP5K1B, PIRT, PIWIL2, PIWIL4, PKD1L2, PKD2, PKDCC, PKHD1L1, PKNOX2, PLA2G2A, PLA2G4A, PLA2G5, PLA2R1, PLAC9, PLAGL1, PLCH2, PLCL2, PLCXD3, PLCZ1, PLD1, PLD5, PLEKHH2, PLEKHM3, PLIN1, PLIN4, PLN, PLP1, PLSCR4, PLTP, PLXNA4, PM20D1, PMP2, PNPLA2, PODN, POPDC1, POU2AF2, POU3F3, POU6F1, PPARA, PPARG, PPARGC1A, PPBP, PPL, PPM1L, PPP1R12B, PPP1R14A, PPP1R15A, PPP1R16B, PPP1R1A, PPP1R3G, PPP2R1B, PPP2R2B, PRCD, PRDM11, PRDM16, PRDM5, PRDM8, PRELP, PREX2, PRG2, PRG4, PRICKLE2, PRIMA1, PRKAR2B, PRKCA, PRKD1, PRNP, PROK1, PROK2, PROKR1, PROS1, PROX1, PRRG3, PRRT4, PRUNE2, PRX, PSD2, PSG1, PTCH1, PTCH2, PTCHD1, PTCHD3, PTF1A, PTGER3, PTGER4, PTGFR, PTGIS, PTGS2, PTH1R, PTN, PTPN14, PTPN21, PTPRB, PTPRM, PTPRQ, PTPRZ1, PTX3, PYGL, PYGM, PYROXD2, QKI, RAB3C, RAPGEF3, RARRES2, RASA3, RASA4, RASD1, RASGRF2, RASIP1, RASL10A, RASL10B, RASL11A, RASL12, RASSF6, RASSF9, RAX2, RBMS2, RBMS3, RBP4, RBP7, RBPMS2, RCAN1, RCAN2, RCBTB2, RCVRN, RDH5, RECK, RELN, RERGL, RETSAT, REV3L, RFTN2, RFX2, RGL1, RGMA, RGN, RGPD8, RGS2, RGS6, RGS7BP, RHOJ, RHOQ, RHOU, RHOXF1, RIC3, RILP, RIMS3, RNASE1, RNASE13, RNASE4, RNASE7, RND3, RNF112, RNF125, RNF150, RNF157, RNF180, RNF186, RNF39, ROBO3, ROBO4, RP1L1, RPE65, RPS4Y1, RPS6KA3, RRAGD, RRAS2, RSPO1, RSPO3, RUNDC3B, RUNX1T1, RXRG, RYR3, S100A4, S100B, S1PR1, SAA1, SAA2, SAA4, SACS, SAMD4A, SAMD5, SASH1, SATB1, SAV1, SCARA5, SCARF1, SCD, SCGB3A1, SCHIP1, SCN11A, SCN2A, SCN2B, SCN3A, SCN3B, SCN4A, SCN4B, SCN5A, SCN7A, SCN9A, SCRN2, SCTR, SEL1L2, SELE, SELP, SEMA3A, SEMA3D, SEMA3G, SEMA5A, SEMA6A, SEMA6D, SERPIND1, SERPINF1, SERPING1, SFRP1, SFTPA1, SFTPB, SGCA, SGCB, SGCG, SGCZ, SGK1, SGK2, SH3BGRL2, SH3D19, SH3RF2, SH3TC2, SHANK3, SHC3, SHE, SHISA3, SHMT1, SHROOM4, SIK2, SIM1, SIRPA, SKAP2, SLC10A6, SLC13A2, SLC14A2, SLC15A5, SLC16A11, SLC16A12, SLC16A7, SLC17A7, SLC19A3, SLC1A3, SLC1A7, SLC22A11, SLC22A12, SLC22A25, SLC22A3, SLC24A4, SLC25A25, SLC25A27, SLC25A34, SLC26A3, SLC27A6, SLC28A3, SLC29A4, SLC2A12, SLC2A4, SLC35F1, SLC35F3, SLC36A2, SLC47A2, SLC4A1, SLC5A1, SLC5A4, SLC6A2, SLC7A10, SLC7A14, SLC7A3, SLC8A3, SLC9A9, SLCO1A2, SLCO1C1, SLIT2, SLIT3, SLITRK2, SLITRK3, SMAD9, SMYD1, SNCA, SNCAIP, SNCG, SNTG2, SOBP, SOCS2, SOCS3, SOD3, SORBS1, SORBS2, SOSTDC1, SOX10, SOX17, SOX5, SOX7, SPARCL1, SPATA22, SPATA9, SPHKAP, SPMIP8, SPOCK3, SPRR2B, SPRR2F, SPRY1, SPRY2, SPTA1, SPTB, SPTBN1, SRL, SRPX, SSPN, SSTR1, ST6GALNAC3, ST8SIA2, STAB2, STAC2, STARD8, STARD9, STAT5A, STAT5B, STBD1, STK32A, STON1, STON1-GTF2A1L, STOX2, STS, STX11, STX19, STXBP1, STXBP6, SULT1C3, SULT1C4, SV2B, SV2C, SVEP1, SYCE1, SYN2, SYNE1, SYNM, SYNPO, SYNPO2, SYPL2, SYT15, TAC1, TACC1, TACR1, TAGLN, TAL1, TBC1D4, TBX15, TBX18, TCEAL2, TCEAL5, TCEAL6, TCEAL7, TCF15, TCF21, TCF7L2, TCN2, TCP11L2, TDRD10, TEAD1, TECTB, TEF, TEK, TESC, TF, TFPI, TGFBR2, TGFBR3, THBD, THRB, THRSP, THSD1, THSD7A, THSD7B, TIE1, TIMP4, TINAGL1, TIPARP, TK2, TKTL1, TLCD2, TLE4, TLL1, TLN2, TLR3, TLR4, TM4SF18, TMBIM1, TMC2, TMCC3, TMEFF2, TMEM100, TMEM132C, TMEM170B, TMEM196, TMEM213, TMEM220, TMEM37, TMEM47, TMEM71, TMEM88, TMIE, TMOD1, TMOD2, TMPRSS11F, TMPRSS2, TMT1A, TMTC1, TNFRSF10D, TNFRSF8, TNMD, TNNT3, TNS1, TNS4, TNXB, TP53AIP1, TP63, TPO, TPPP, TPPP2, TPPP3, TRDN, TREH, TRHDE, TRIM2, TRIM29, TRIM50, TRIM61, TRPC1, TRPC6, TRPM1, TRPM3, TRPM6, TSHB, TSHZ2, TSKS, TSLP, TSPAN11, TSPAN19, TSPAN7, TTC28, TTLL10, TTPA, TUBB6, TULP2, TWIST1, TWIST2, TXNIP, TYRO3, UBL4B, UGP2, UGT2B28, UNC13C, USHBP1, USP44, USP53, USP6, UST, UTRN, UTY, VAT1L, VGLL2, VGLL3, VIM, VIP, VIT, VKORC1L1, VLDLR, VSIG4, VWCE, VWF, WASF3, WDR86, WFDC8, WFIKKN2, WIF1, WNT10B, WNT11, WNT8A, WSCD1, WSCD2, XAGE3, XDH, XG, XKR4, XPNPEP2, YAP1, YPEL4, ZBTB16, ZC3H12B, ZC3H12C, ZCCHC12, ZCCHC24, ZDBF2, ZDHHC15, ZDHHC2, ZEB1, ZEB2, ZFP36, ZFP36L2, ZFPM2, ZNF366, ZNF423, ZNF483, ZNF502, ZNF662, ZNF677, ZNF727, ZPBP, ZSCAN23, ZSCAN4, ZSWIM2

Column: 41418_2024_1430_MOESM2_ESM.xlsx-Supplementary_S5-Unnamed_1
Genes (1008): A1BG, ABHD14A, ACADL, ACOT8, ACTA1, ACTG2, ACTL6B, ACTN3, ACVRL1, ADAM32, ADAMTS20, ADAMTS5, ADCY4, ADCYAP1, ADH4, ADRA2C, ADRB1, ADRB2, ADRB3, AGER, AKAP19, AKNA, AKR1B1, AKR7L, ALDOC, ALOX12, ALOX15, ALOX15B, ALX1, AMH, AMIGO3, ANGPT2, ANGPTL1, ANGPTL2, ANKRD30B, ANKRD33, ANKRD34A, ANKRD53, APOBEC3C, AQP1, ARHGAP20, ARL10, ARL5C, ARL9, ARPC5, ART4, ASCL1, ASXL3, ATOH1, AURKC, AVPR1A, BAAT, BARHL1, BARHL2, BARX1, BCAN, BCHE, BCL6B, BHLHA9, BHLHE22, BHLHE23, BHMT, BHMT2, BLOC1S1, BNC1, BOLL, BRD4, BRI3, BRME1, BSX, BTN1A1, C10orf53, C11orf87, C11orf91, C12orf42, C12orf71, C14orf39, C15orf62, C16orf86, C1QL1, C1QL2, C1QTNF3, C1orf185, C1orf54, C1orf87, C22orf15, C22orf31, C2CD4D, C2orf81, C3orf18, C4B, C7orf57, CA3, CACNG8, CALB1, CALCA, CALML3, CALY, CARD16, CARTPT, CASS4, CATSPER4, CAV2, CBLN1, CBLN4, CBX5, CCDC17, CCDC74B, CCDC8, CCDC81, CCDC89, CCK, CCND2, CCNJ, CCNK, CD200, CD248, CD34, CD40, CD70, CDH5, CDH9, CDK5R2, CDKL2, CDKN2A, CDO1, CDX2, CEACAM3, CECR2, CENPV, CFAP141, CFHR4, CFTR, CGB2, CGB7, CH25H, CHAD, CHAT, CHCT1, CHGB, CHMP4A, CHRNB1, CHRND, CHST2, CHST3, CIDEA, CIMIP2B, CLDN11, CLDN15, CLDN5, CLDN6, CLDN9, CLEC11A, CLEC14A, CLEC4G, CLIP4, CLVS2, CMTM2, CMTM3, CMTM5, CNRIP1, CNTF, COCH, COL11A1, COL14A1, COL3A1, COL5A2, CORT, COX4I2, COX7A1, CPA1, CPA2, CPNE8, CPT1B, CPT2, CPXM1, CR1L, CRIP3, CRISP2, CRMP1, CRYAB, CRYBA2, CRYGD, CSDC2, CSTA, CTF1, CTSK, CX3CL1, CXCL1, CXCL6, CYB561D2, CYP24A1, CYP26A1, CYP26C1, CYP2A7, CYTH2, CYTL1, CYYR1, DBX1, DBX2, DCAF12L1, DDIT4L, DDR2, DDTL, DDX25, DEMA1, DENND1C, DES, DIO3, DISP1, DKK1, DKK2, DKK3, DLEU7, DLX6, DMRT1, DMRTA2, DNAH1, DNAJC6, DNASE1L2, DNHD1, DNM3, DOK5, DRC2, DRD4, DRD5, DSC3, DUOXA2, DUSP6, DYDC1, DYNLT5, DZIP1, ECEL1, ECSCR, EDN3, EFS, EGR4, EID3, EIF1B, ELAVL2, ELOVL3, EMILIN1, EMX1, EMX2, EN2, ENG, ENPP2, EOMES, EPHA5, EPHX3, EPO, EPS8L1, EPSTI1, ERN2, ESX1, ETV2, EVX1, EVX2, F2RL2, F2RL3, FABP3, FABP5, FABP7, FAIM2, FAM162B, FAM167B, FAM180B, FAM181B, FAM193A, FAM43A, FAM43B, FBLL1, FBXL22, FBXO27, FBXO39, FBXO40, FBXO47, FCGRT, FERD3L, FES, FEV, FEZF1, FEZF2, FGD4, FGF10, FGF11, FGF19, FGF2, FGF4, FGF5, FGL2, FJX1, FMO2, FOXA2, FOXB1, FOXB2, FOXC1, FOXC2, FOXD1, FOXD3, FOXE1, FOXE3, FOXG1, FOXI3, FOXL2, FOXQ1, FRMD3, FRZB, FSD1, FUBP3, FUT9, FXYD1, FZD10, FZD7, GABRA1, GABRA4, GABRG2, GAD1, GAD2, GAL3ST3, GALNT1, GALNT13, GALR1, GALR2, GALR3, GALT, GAPDHS, GAS1, GATA4, GBP5, GBP6, GBX2, GCM2, GDAP1L1, GDF5, GDF6, GDF7, GEMIN4, GFI1, GHSR, GIPC2, GJC2, GJD2, GLIPR1L1, GLT8D2, GNAZ, GNG11, GOLGA8A, GPBAR1, GPR149, GPR150, GPR21, GPR25, GPR27, GPR6, GPR75, GPR83, GPR88, GPRASP1, GPX3, GPX7, GREM1, GRIA2, GRIA4, GRM1, GSC2, GSTA2, GSTA4, GSTM1, GSTM2, GSTM5, GSX1, GSX2, GYPC, HAAO, HAND1, HAND2, HAS2, HBM, HBQ1, HCK, HCRTR2, HELT, HES2, HES3, HES5, HIF3A, HLA-G, HMSD, HMX2, HMX3, HNF1B, HORMAD2, HOXA1, HOXA13, HOXA2, HOXA4, HOXA5, HOXA6, HOXA9, HOXB13, HOXB4, HOXB8, HOXC12, HOXC13, HOXC4, HOXC8, HOXD1, HOXD10, HOXD11, HOXD12, HOXD13, HOXD8, HOXD9, HP, HPCA, HPDL, HSD3B2, HSF5, HSPB2, HSPB6, HSPB9, HTR1A, HTR1B, HTR2B, HYAL1, ICAM2, ICAM4, ID4, IFFO1, IFITM3, IFNGR2, IGFBP3, IGFBP6, IGLON5, IKZF4, IL23A, IL4I1, ILDR2, INA, INSM1, INSM2, IRAK3, IRF4, IRX1, IRX4, ISCA1, ISL1, ISL2, ISLR, ITGA4, ITGA5, ITGAM, ITPKA, ITPRIPL1, IZUMO1, JAK3, JPH4, JSRP1, KCNA3, KCNA4, KCNAB3, KCNC2, KCNE3, KCNH7, KCNJ8, KCNK7, KCNS1, KCNS2, KCTD12, KCTD14, KHDRBS2, KIAA1755, KIRREL2, KISS1R, KL, KLF14, KLF9, KLHDC3, KLHDC7B, KLHL1, KLHL33, KLHL34, KLK13, KRT32, L1TD1, LAMA4, LBX1, LDHAL6A, LEAP2, LEFTY2, LEP, LHFPL4, LHX1, LHX2, LHX3, LHX4, LHX5, LHX8, LHX9, LIMD2, LMOD1, LRAT, LRFN1, LRFN5, LRP4, LRRC17, LRRC34, LRRC4, LRRN3, LRRN4CL, LRRTM2, LTC4S, LTK, LUZP1, LY6G5B, LY6H, LYPD5, MAB21L1, MADCAM1, MAFG, MAL, MAN2B1, MAP1A, MARCKS, MAST1, MEI1, MEOX1, MEOX2, MFAP4, MFSD1, MIA, MIA2, MLNR, MME, MMP23B, MMP27, MMP9, MNX1, MPZ, MSC, MSMP, MT1E, MT1M, MT3, MUSTN1, MXRA7, MYBPC1, MYF5, MYF6, MYL9, MYOD1, NAALAD2, NAALADL1, NBPF1, NEFH, NEFL, NEFM, NES, NETO1, NEUROD1, NEUROD2, NEUROG1, NEUROG2, NEUROG3, NEXN, NFAM1, NFIL3, NFIX, NFS1, NID2, NISCH, NKAPL, NKX1-2, NKX2-1, NKX2-2, NKX2-3, NKX2-4, NKX2-5, NKX2-6, NKX2-8, NKX3-2, NKX6-1, NKX6-2, NMBR, NNAT, NNMT, NOL4, NOTCH2, NOX4, NPB, NPBWR1, NPHS2, NPR2, NPY, NR2E1, NR5A2, NRAS, NRIP2, NRN1, NT5E, NXPH1, NYNRIN, OLFM3, OLIG1, OLIG2, OLIG3, ONECUT1, ONECUT2, ONECUT3, OR13J1, OSR2, OTOP1, OTP, OTX1, OTX2, OXT, P2RX6, PABPC3, PABPC5, PAMR1, PAPOLB, PAQR6, PAQR9, PARP15, PAX1, PAX2, PAX3, PAX6, PAX7, PAX9, PBRM1, PCDH10, PCDH17, PCDH8, PCDHA1, PCDHA12, PCDHA2, PCDHA6, PCDHAC2, PCDHB15, PCDHB16, PCDHB3, PCDHB4, PCDHB5, PCDHGA4, PCDHGA5, PCDHGB4, PCSK1, PDGFRB, PDK4, PDLIM4, PDPN, PDPR, PDX1, PENK, PF4V1, PFN3, PGLYRP1, PGLYRP2, PHLDA1, PHLDA3, PHOX2A, PHOX2B, PHYHD1, PHYHIPL, PITX1, PITX2, PITX3, PKIA, PLA2G5, PLAC9, PLAT, PLAU, PLEKHA4, PLEKHO1, PLIN4, PLSCR4, PLTP, PM20D1, PM20D2, POLR2J, POLR2L, POMC, PON3, POPDC1, POPDC2, POU1F1, POU3F1, POU3F2, POU3F3, POU3F4, POU4F1, POU4F2, POU4F3, PPP1R14A, PPP1R2, PRAP1, PRDM12, PRDM13, PRDM14, PRKX, PRLHR, PROCA1, PRR23A, PRR23B, PRR23C, PRRT1, PRSS50, PSAT1, PSKH2, PSMD4, PTCHD3, PTF1A, PTGDR, PTGDS, PTGFR, PTGS2, PTH2, PTX3, PYGO1, QRFPR, RAPGEF2, RARRES2, RASAL3, RASIP1, RASL10A, RASSF10, RAX, RCN3, RDH5, REM1, RESP18, RFX8, RGS17, RGS2, RGS22, RGS9BP, RIPPLY2, RNF133, ROBO3, RPRML, RRAD, RSPH9, RSPO2, RSPO4, RTP4, RUSC1, RXFP3, S100A3, S100A4, S100A5, S1PR1, SALL1, SALL2, SALL3, SAMSN1, SCARB2, SCG5, SCGB3A1, SCGN, SCN3B, SCRG1, SCRT1, SCRT2, SEC31B, SEMA6C, SERPING1, SEZ6L2, SFRP2, SFRP5, SFT2D2, SH3D19, SHH, SHISA3, SIM1, SIM2, SIX3, SIX6, SLC10A4, SLC12A4, SLC13A5, SLC15A3, SLC18A3, SLC22A16, SLC25A2, SLC25A25, SLC25A34, SLC27A3, SLC27A6, SLC2A14, SLC2A2, SLC2A3, SLC30A10, SLC32A1, SLC35D3, SLC38A4, SLC5A7, SLC6A15, SLC6A5, SLC7A4, SLFN11, SLFN12, SLITRK1, SLITRK3, SMG1, SMIM43, SMYD4, SNAI2, SNAP91, SNCA, SNX18, SNX32, SOD3, SOSTDC1, SOX1, SOX10, SOX11, SOX14, SOX17, SOX18, SOX21, SP5, SP8, SP9, SPAG6, SPARC, SPARCL1, SPDYA, SPHK2, SPIB, SPIN2A, SPRED3, SPRY1, SPRY2, SRD5A2, SRGN, SRRD, SST, SSTR1, SSTR4, ST8SIA3, STAB1, STAC2, STAG3, STAP2, STAT5A, STK33, STMN2, STXBP5L, SYCN, SYCP1, SYNGR3, SYT10, TAC1, TACC1, TACR3, TAGLN, TAGLN3, TAL1, TBC1D23, TBPL2, TBR1, TBX15, TBX18, TBX20, TBX21, TCF15, TCF23, TCF4, TCL1A, TDRD10, TEKTL1, TF, TFAP2B, TFAP2D, THSD1, TIGD3, TIMM23, TLX1, TLX2, TLX3, TM4SF18, TM6SF1, TM6SF2, TMC4, TMEFF1, TMEM101, TMEM179, TMEM196, TMEM213, TMEM220, TMEM278, TMEM88, TMEM95, TMOD4, TMPRSS12, TMPRSS5, TMPRSS6, TMT1A, TNFRSF10D, TNFSF12-TNFSF13, TNFSF13B, TNNI3, TOX2, TP53AIP1, TP53I13, TP73, TPM2, TRH, TRIM67, TRIM71, TRIM9, TSC22D4, TSKS, TSPAN10, TSPAN2, TSPYL1, TSSK3, TSSK6, TTC23, TTC28, TTPA, TTYH1, TUBA4B, TUBB6, TUBB8, TULP1, TWIST1, TXNRD1, UBA7, UCKL1, UCN, UCP1, UGT2B4, UGT3A1, UGT3A2, ULBP2, ULBP3, UNCX, USHBP1, USP4, USP44, UTF1, VAX1, VCAN, VENTX, VGF, VGLL2, VIM, VSTM2A, VSTM2B, VSX1, VWC2, WNK4, WNT1, WNT2, WNT3A, WNT9B, WT1, XAF1, XRCC3, YOD1, YPEL4, ZAR1, ZDBF2, ZDHHC19, ZFP42, ZIC1, ZIC2, ZIC4, ZIC5, ZIK1, ZNF132, ZNF154, ZNF177, ZNF208, ZNF232, ZNF254, ZNF274, ZNF283, ZNF300, ZNF334, ZNF354C, ZNF454, ZNF468, ZNF470, ZNF471, ZNF473, ZNF501, ZNF502, ZNF521, ZNF532, ZNF560, ZNF572, ZNF577, ZNF578, ZNF582, ZNF658, ZNF660, ZNF662, ZNF671, ZNF677, ZNF804A, ZNF880, ZSCAN1, ZSCAN12, ZSWIM2
